Gene lists read by software from the paper's tables and supplementary files (Rummagene). Names were converted to human gene symbols, whatever the organism studied; row order is not kept.

Genes (5): APOC1, APOE, CCDC81, CPXM2, ZNF521
Column: srep36155.nxml--Gene
Caption: similar to those in the Han Chinese in Beijing from the HapMap dataset (12–50%, **Table 3**)  Characteristics of 2 APOE SNPs and the top 5 SNPs selected by performance metrics in stage 2 (N = 619)CEUAPOEAPOC1CCDC81ZNF521CPXM2

Paper: PMC5090242
